Paper: PMC11829188
Source: Rummagene, which extracts columns of genes from supplementary tables. Genes are given as human symbols even where the study used another organism, and not in the table's order.

Column: EXD-34-e70054-s001.csv--Unnamed_0; EXD-34-e70054-s001.csv--genes; EXD-34-e70054-s001.csv--gene_name; EXD-34-e70054-s001.csv--external_gene_name
Genes (57): SLC8A1, SPRR2A, IL37, OAS2, CRABP1, LTF, SERPINB3, CSF1R, DEFB4A, S100A7A, WNT2, ANKFN1, AKR1B10, S100A7, PI3, PLEKHG7, RHCG, SLC30A10, CASP5, SPRR2F, SCN9A, MUC4, MUC16, TRPC6, SERPINA12, CADM3, DBX2, HEPHL1, HSD11B1, FCGBP, POSTN, GPC3, PRKCQ, TNIP3, S100A8, SERPINB4, SPRR2B, SYT6, FCER1A, UGT3A2, LCE1D, HRH2, TSPAN11, S100A9, ADGRF1, SEMA3D, KYNU, S100A12, SLC18A2, CYSLTR1, KRT6C, TCN1, ERBB4, SYT9, TMPRSS11D, COL19A1, FLG2
